Source: Rummagene, which extracts columns of genes from supplementary tables. Genes are given as human symbols even where the study used another organism, and not in the table's order.

Genes (7): THBD, PLG, CFB, C3, CFI, DGKE, INF2
Column: 10.1177_20543581231183856.pdf-19-CFH

Paper: PMC10328052
